Source: Rummagene, which extracts columns of genes from supplementary tables. Genes are given as human symbols even where the study used another organism, and not in the table's order.

Genes (50): FLII, SAA1, ANXA2, GIPC1, WASF2, PSME2, SLPI, DKK1, FAM3C, LAMC2, PDGFB, MMP14, PYGL, LAMA3, LDLR, CALD1, MYO1B, COPZ1, ALDOC, SRGN, TES, LAMB3, TGM2, TIMP2, AP2M1, CAV1, FAF2, HMGB1, EFNB1, LDHB, LRP8, EFNB2, PML, MPRIP, PSMD4, AREG, BCAR1, LPXN, SLK, ICAM1, LMO7, APOH, PDCD6, TGFB2, TWF2, TIMP1, CD44, AP2B1, PARVA, EPHA2
Column: Table_2.docx-0-Differential_protein_BxPC-3-Gem_BxPC-3_1
Caption: with cell adhesion and cytoplasmic membrane system relative to BxPC-3 cells (Figures 1C, D; **Tables S2**)  Click here for additional data file

Genes (38): IGF2, AP3D1, CD59, VEGFA, ITCH, PSMD6, SYMPK, NRP1, FADD, WNT7A, SRC, SRP14, HUWE1, TRIP6, RAB1A, AP2A2, CEMIP, PTPRU, PTK7, KIF23, MACF1, PTX3, ADAM8, RAPH1, STRN, MAP2, CNN3, GNAI2, MMP9, DCXR, ANLN, DLL1, RAB21, BRK1, ASPH, VAT1, PSMD7, SNX1
Column: Table_2.docx-0-Specific_protein_In_BxPC-3_or_BxPC-3-Gem_1
Caption: with cell adhesion and cytoplasmic membrane system relative to BxPC-3 cells (Figures 1C, D; **Tables S2**)  Click here for additional data file

Genes (41): VPS4B, TGFB2, S100P, PML, WASF2, CD44, LDLR, APOA1, MMP14, FSTL3, MYO1B, TWF2, ICAM1, IL18, PARVA, CSF1, GIPC1, HMGB1, LAMA3, CAV1, TIMP1, PLOD2, SAA1, LAMB3, PDGFB, MMP1, APOH, PDCD6, DDB1, LYPD3, SLK, EFNB1, FBLN1, EPHA2, HSPB1, MMP28, PEPD, LAMC2, ARPC4, BCAR1, EFNB2
Column: Table_6.docx-0-Differential_protein_BxPC-3-Gem_BxPC-3_1
Caption: Click here for additional data file

Genes (35): WNT7A, AGR2, VEGFA, WASL, MMP9, STC1, MTA2, SNX1, HDAC2, PTPRU, DAPK3, ADAM8, IGF2, LOXL2, MACF1, TRIP6, MMP10, NRP2, SRC, GRHL2, ANLN, DDR1, NBL1, BRK1, P3H1, MEGF8, PTX3, SAA2, ITCH, STK10, NRP1, EFNA5, AP3D1, RAB1A, FADD
Column: Table_6.docx-0-Specific_protein_In_BxPC-3_or_BxPC-3-Gem_1
Caption: Click here for additional data file

Genes (20): NENF, SAA1, LAMA3, INHBA, EPHA2, CSF1, TIMP1, MMP14, IL18, TGFB2, TXLNA, PDGFB, TIMP2, DKK1, CRIM1, AREG, ICAM1, FAM3C, HMGB1, HTRA1
Column: Table_5.docx-0-Differential_protein_BxPC-3-Gem_BxPC-3_1
Caption: regulation of cell growth and differentiation of stem cells (Supplementary Figures 3A-C; Tables S4, **S5**)  Click here for additional data file

Genes (19): STC1, VASN, DDR1, SNX1, ANXA4, IGF2, OSMR, NBL1, FURIN, TRIP6, ICAM2, VEGFA, SRC, HTRA1, SAA2, NRP1, HDAC2, NRP2, WNT7A
Column: Table_5.docx-0-Specific_protein_In_BxPC-3_or_BxPC-3-Gem_1
Caption: regulation of cell growth and differentiation of stem cells (Supplementary Figures 3A-C; Tables S4, **S5**)  Click here for additional data file

Genes (37): WASF2, PUS7, PSMD4, APOH, RBBP7, STAT3, AREG, LAMB3, VPS4B, DKK1, ARPC4, INHBA, LAMA3, BCAR1, EFNB2, HMGB1, MMP14, RFC1, FSTL3, PDCD6, MCM2, HTRA1, EFNB1, TGM2, IL18, ICAM1, CAV1, EPHA2, MRE11, PML, FST, PDGFB, TGFB2, TWF2, PSME2, ANXA2, MYDGF
Column: Table_4.docx-0-Differential_protein_BxPC-3-Gem_BxPC-3_1
Caption: in the regulation of cell growth and differentiation of stem cells (Supplementary Figures 3A-C; **Tables S4**)  Click here for additional data file

Genes (34): WNT7A, KIF2A, COMT, PSMD8, NRCAM, HMGA2, PSMD6, MAP2, KIF23, ITCH, LOXL2, SULF2, BRK1, DLL1, VEGFA, DHX36, KIF4A, TOP2A, PSMD7, TPX2, GNAI2, OGFR, HSBP1, NRP1, SRC, NRP2, RAB21, STAG2, DDR1, ANLN, RAPH1, STC1, MMP9, MACF1
Column: Table_4.docx-0-Specific_protein_In_BxPC-3_or_BxPC-3-Gem_1
Caption: in the regulation of cell growth and differentiation of stem cells (Supplementary Figures 3A-C; **Tables S4**)  Click here for additional data file

Genes (60): NUP62, PEPD, VAPB, INHBA, HMGB1, BLMH, DBNL, LAMA3, RAD50, MMP28, EPHA2, GIPC1, AP2M1, MYO1B, ICAM1, EXT2, SLK, MRE11, MMP1, QSOX2, AHSA1, DDX5, SND1, PDGFB, ARPC4, VWA1, OPTN, CAV1, LAMB3, EFHD2, MMP14, MPRIP, FSTL1, LAMC2, PDCD6, TES, FBLN1, S100P, TWF2, DDX6, CD44, EXT1, TGFB2, TIMP2, EIF2A, LDLR, LYPD3, PARVA, ANXA2, TWF1, PDIA6, APOH, SAA1, HCFC1, HEXA, PPIH, CALD1, DDB1, WASF2, AP2B1
Column: Table_3.docx-0-Differential_protein_BxPC-3-Gem_BxPC-3_1
Caption: adhesion and cytoplasmic membrane system relative to BxPC-3 cells (Figures 1C, D; Tables S2, **S3**)  Click here for additional data file

Genes (38): ANLN, XYLT2, SRP54, NRCAM, THSD4, SRC, RAB1A, MMP10, SRP14, ICAM2, VEGFA, MAVS, ADAM8, CNN3, IGF2, NRP2, MMP9, AP2A2, STK24, EVPL, ANXA4, ESYT2, SULF2, MACF1, MFAP5, CEMIP, GCN1, NRP1, PPIC, P3H1, TFPI2, DDR1, UBAP2, CHP1, SNX1, VASN, GCNT3, UBFD1
Column: Table_3.docx-0-Specific_protein_In_BxPC-3_or_BxPC-3-Gem_1
Caption: adhesion and cytoplasmic membrane system relative to BxPC-3 cells (Figures 1C, D; Tables S2, **S3**)  Click here for additional data file

Paper: PMC8865617
